Paper: PMC6287611
Source: Rummagene, which extracts columns of genes from supplementary tables. Genes are given as human symbols even where the study used another organism, and not in the table's order.

Column: v1.xml-Table_2-Gene
Genes (10): HERC4, IVD, GCHFR, ARPC5, CCDC32, NCF2, KNL1, DNAJC12, AOX1, SIRT1
